Paper: PMC10897522 (part 4 of 4)
Gene lists read by software from the paper's tables and supplementary files (Rummagene). Names were converted to human gene symbols, whatever the organism studied; row order is not kept.

Column: mmc4.xlsx-Figure_S3A-PCGs_upregulated_by_GM-CSF
Genes (1351): RWDD1, PARP1, ABL2, TCP1, IL1R2, TIMM17A, MICOS13, AHRR, TGM2, ITFG2, GPR65, ABCF1, IL1RN, ANXA3, SGK1, B3GNT5, MAST4, GSN, YWHAH, CCNL1, IL18R1, GTPBP4, GSTP1, NOL11, ZNF672, MRPL24, CHTF8, DPH2, ZNF224, UTP11, CAB39, RPL14, CAPRIN2, TOMM20, HSPE1, NDUFS7, ZNF706, KSR1, CCT6A, RAB31, HSPH1, RPS28, NDUFS8, EIF3M, ADAM28, RGL1, MRPS35, CCT2, KIAA0040, TMSB10, EIF1AX, COLGALT1, TATDN1, CD44, SKP1, BTF3, GALC, CAMKK1, CYCS, C1QBP, AGBL5, CD74, PTCD3, CD69, CHD1L, ZNF480, SOCS1, ACSBG1, EFTUD2, UGP2, EEF1B2, DDX24, HCCS, POLR1B, DSC2, CCDC170, OSTC, ST13, ARL6IP5, DDAH2, CDC123, AUP1, FUBP1, PMS2, N4BP1, GGCX, ATP8B4, TPI1, HNRNPAB, RPS24, CNR2, TVP23A, TSR1, ZCCHC10, SEC61B, RAD23A, ENY2, MAP3K20, XPNPEP1, GADD45GIP1, HLA-DQB1, SPTSSA, MRPS18B, TMEM38B, SLIRP, RAP1B, DCAF13, RPL19, PRMT2IP, TASL, CDKN1A, CTNNBL1, DCAF11, XBP1, RPL18A, ZNF600, SOCS3, SYNGR2, LYPLA1, TCOF1, FAU, NIFK, APOL4, CXCL16, NGDN, ARFGAP3, MTCH2, NAAA, EIF1B, TFAP2E, CHCHD2, CST3, MPHOSPH10, RPS17, SIGLEC12, SNTB1, RIOK3, DDX39A, FASTKD2, AOC1, AIF1, CTSH, BRIX1, NOP56, SSR3, MRPL1, CNTRL, IMP4, HRH4, TIPE1, XRCC6, CMTM6, DUSP3, RRN3, PUM1, TMEM14B, SERBP1, YIF1A, ANKRD12, EIF2A, GRPEL1, ZEB2, SLC27A3, RNH1, SFMBT1, EDF1, EIF1AD, RHOH, TANK, TFAM, ICAM1, TMEM87A, C5orf58, SDCCAG8, GGT5, CNBP, NXT1, SF3B5, S100A10, SINHCAF, MIF, NDUFA12, GNL3, CD52, HCK, CD36, RPL5, LYSMD2, TOMM5, SLC38A1, SSR4, GSS, MESD, PNRC2, GLCE, CSRNP1, MRPL14, TMED9, DNAJC10, ALG3, NOC2L, SELENOS, CISD2, GLUL, RPL29, ADAM15, ZNF562, LYPLA2, EIF3K, UBE2W, GTF3C6, MGAT1, TBC1D9B, FFAR3, CD33, MRC1, EIF5B, CALHM6, RPUSD4, LYSET, IPO8, FAS, HLA-DPA1, BCKDK, HIF1A, RBX1, LTB, DEK, TXLNA, MRPL27, MRPS5, LSG1, METTL5, DEPP1, ITPR1, IL1R1, NARS1, PSMB7, EIF5A, ARMCX3, C4BPA, EIF4E2, MVD, TXN, CEP85, CEACAM1, NET1, NCBP2, ILF3, EPB41L3, P2RY12, ACTG1, PDCL3, EXOSC1, SPRYD3, SEC61A2, CEBPZOS, BRCC3, IVNS1ABP, SLC50A1, DCPH1, HCAR3, MOB3C, TXNL4A, STRADB, SELPLG, KLHDC4, AP1AR, RPF2, GTF3A, SNRPD3, TXNDC15, MTHFD2, RPL38, GCN1, ZNF84, CNST, P2RY6, VTA1, ENO1, LRG1, APEX1, HSD17B4, ACP1, NDUFAB1, EYA3, CYB5R1, FXYD5, BTN2A2, PAXX, HEMK1, CCL2, HEBP1, PLPBP, PHYKPL, NTMT1, AEN, SCFD1, SLC75A1, CYBB, TBXAS1, TRIB3, SNX3, UBE2V2, MRPL21, RSU1, PSMG1, ADAMTS14, MRRF, CEP20, PSMD4, COX14, ETV6, UTP18, H1-2, RAB5A, UBE2G2, RASA2, NR2C2AP, DMAC2L, POLR2K, LENG1, ZNF593OS, EIF3I, RFX5, METTL22, TRMT6, NSRP1, PSMA7, MILR1, RRP8, IQCB1, GNPDA1, ATP6V1F, GTF2A2, HDHD5, BCCIP, SLC25A25, ATP5MF, TIMM23, CD83, MCOLN1, CNDP2, HLA-DMA, ARRDC4, ARHGEF17, RHEB, SYNCRIP, LACTB, CAMK1D, DCXR, MMP9, LAGE3, RPL12, CYP1A1, BIRC3, SNX32, AK2, EHD4, PPIB, NPAT, PAPSS2, PRKX, RPS27A, EIF4G3, NAT10, NPIPB5, ITPR2, FCHSD2, UTP25, SRP72, SYS1, MRPL50, HNRNPH1, NEK6, PTMA, TRIAP1, PROCR, NDRG1, FAM204A, PARK7, SEMA4A, HCAR2, SELENOH, IER3, GPR141, TSC22D1, NTPCR, PDXDC1, NOP58, SGK3, TGFA, ILF2, PES1, H2BC21, SMCO4, LDAF1, FAM162A, TBCA, GPBP1L1, USP36, TIMP1, LRR1, GPN1, EXOSC4, PTDSS1, TMEM147, DEXI, IRAK2, EHBP1, PTPN2, EIF3E, BUD23, CCL3L3, RPS9, RUNX3, M6PR, MLLT6, CIAO2B, RAB38, SRI, CHID1, MGA, SNX20, VSIG10, BCL2A1, ATP6AP2, DENND4A, RPL35, RPL23A, MTERF3, PSMB5, TRMT61A, DCTN6, PCYOX1L, THOC1, SLC61A1, OTUD6B, BTG2, PSMD14, C12orf57, ORMDL1, DCPS, SNRPD1, GOLT1B, MAT2A, ADGRE5, SLC3A2, COX17, KARS1, NECAP1, NMD3, RNPS1, C2orf80, VIM, CA4, RASSF4, SART1, AIG1, SURF4, PER2, SCARF1, CANX, GRK3, VMO1, TMX2, UBE2N, STT3A, MRM3, PPIF, EIF1, PDE5A, THOC6, RPS18, RPL8, HSPA9, DDX56, BTF3L4, TRPM7, POLR2L, MGME1, PRDX4, TMBIM4, CD274, TMEM52B, CLEC16A, RAB20, CHCHD7, F2RL1, ZNF512, VDAC1, ZNF207, ECHS1, LAIR1, CCDC12, MYBBP1A, BANK1, CEP170, DDX27, ILKAP, CD24, EGR2, RAB14, ARF4, TET2, RPLP2, ITPA, IL36R, HSP90B1, KCNK6, SNX17, LARS1, PHACTR2, DDX21, TUBA1A, LGALS1, COMT, RPS13, LARP4, SNUPN, P2RY14, GLRX3, DCUN1D3, STN1, YIF1B, PIGW, SERTAD2, HMGCL, ENSA, C3orf18, CFLAR, IDH3B, INTS10, KHNYN, COXFA4, WDR46, RCBTB2, ABT1, N4BP2, SAMSN1, TM2D3, PRDX5, SAP18, EIF6, COX5A, PIEZO1, TAF9, ATP5MC1, RPS15, ZBTB5, SDF2L1, NCBP1, PIP5K1B, PNPLA6, ZNF816, SLC26A2, P4HA1, EIF4G1, CYP1B1, MRPL20, SLC11A2, HINT1, SORT1, TRMT2A, ARHGDIA, VMA22, MRPS10, TIMM22, EAF2, RPS23, NKIRAS1, PDCD1LG2, PDK4, BCL2L1, COMMD1, CCDC59, CD300LF, AIMP1, TAP2, SF1, DHX32, HELB, ARHGAP18, TIGD1, GFPT1, PDCD5, RRP7A, QSOX1, GCA, HLA-DMB, PRR5L, NKD1, RPL18, DHX37, MCF2L2, TRIM37, PSMA1, COA4, EIF3G, RPS20, ATP5F1B, NAGA, HDIP1, TTC17, MAD1L1, CCND3, DNAJA3, RNF7, ABR, SLC39A11, RAC2, BHLHE40, TMEM236, MTPAP, TNFAIP8, MRPS7, EIF2AK1, RPL24, RPL13, RPS27, PUM3, CBLN3, KDELR2, ZNF146, MPDU1, SNRPA1, NHP2, TPK1, NOB1, POU2F1, OGFOD1, ZNF28, UBE2D1, P2RY11, IL1B, SVIL, KLF10, CISH, FASTKD4, TIMM13, FIBP, RIOK1, ISG20L2, AK6, RNMT, UBR5, EXOSC7, PNO1, SDAD1, EXOC6, RPS25, PDS5A, BTK, TCERG1, ARCN1, POLE3, EIF3D, CLPB, PRDX3, GTF2H1, ARL8B, NOD2, STAMBPL1, IL4R, ACP5, DHX15, C19orf53, HCFC1R1, PA2G4, C17orf75, IFI16, FLOT1, ANP32E, FAM117A, CFAP46, ZBTB2, MAPKAPK3, ZNF140, RPL10, KLHL2, SNX22, PAK1IP1, SRSF7, HLA-DRB5, RELT, TPT1, ECH1, HCST, BAG5, RFC5, RPS27L, MRPL54, TPP1, ADCY4, SUOX, SEPTIN6, HSD17B10, BCL11A, ATPAF2, DDX39B, LRPAP1, DRAP1, SAMD9L, HRH2, SNRPC, MACF1, DYNLT3, SNAPC2, CHCHD1, ATP6V1C1, TMCO1, ARAP2, KREMEN1, ADPRH, NDUFB7, PYGB, RBPJ, MMACHC, NDUFA2, LAPTM4A, CD63, BANF1, NAPB, FUNDC2, MRPS14, PSTPIP2, RPS6KC1, INPP5B, FUCA1, DKC1, CUL5, EIF4EBP1, ATG101, AFF1, NDUFA6, GLIPR2, SMPD4, PSME2, SLC25A13, PLD2, GAS7, CMTM7, CNOT10, CALM1, PDLIM5, ABCE1, NUDT5, BTBD19, BATF, CSTB, STIMATE, LSM7, ZC3H15, SLC39A6, TRPM2, ZNF443, TIMM50, AKR1A1, EMC1, EIF5A2, ETS2, STOM, LIPM, RHBDD2, HNRNPU, CCDC124, NOP16, COX20, ELOA, IDH3A, LST1, TM2D2, UFM1, YWHAE, NUDT15, OSGEP, PPHLN1, SLC7A5, SNU13, GLOD4, PNPT1, ADPGK, TIMCC, ACER3, TMBIM1, MYBL1, SEMA6B, NFX1, CCT8, ELK1, SUCNR1, PFDN2, RAN, ADAP2, RPS8, ACAA2, EIF3B, PDIA3, ACP3, MARCKSL1, SEC31A, WDR75, TRPS1, FARSA, RTL8A, SEC61G, RCHY1, POLR2E, RPL4, CCT5, UFC1, IRF2BP2, STON2, HLX, OST4, EED, LYRM7, NDUFA13, UFSP2, CYTH4, TXNL1, EPRS1, PLK3, GATD1, LUC7L2, BCL2L11, CTNS, DOK2, ATP1B3, TTC21A, MPV17, EIF2S1, DUSP5, AHSA1, TUBB, ZNF460, NASP, WSB2, ATP2B1, ARRB1, VPS35, LIMS1, TRMT10C, STIP1, UBE2I, RABEPK, EIF3L, LPAR6, MRPL17, CRYBG1, DUSP6, CCDC73, LITAF, GOLM1, NUCLEOLIN, LONP1, TIMM23B, ZNF597, SURF2, RELA, SLPI, INTS9, NRAS, UBL3, APEX2, FRMD4B, CD300LD, C9orf78, FKBP2, EML4, HSD3B7, ATP5F1E, HEATR6, ZNF799, UBQLN2, PSMD8, OGG1, B4GALT5, AMPD3, RNFT1, ZNF582, PLAU, CIITA, UCHL3, CIAPIN1, NME8, PTPN7, AMDHD2, TGFBR1, PLGRKT, ANKRD22, DOCK10, COPS4, SDR39U1, PRDX1, ATP1A1, DDOST, TICAM1, HSP90AB1, C9orf40, PABIR1, MAP3K1, AHR, NUDT9, UQCRH, CASP9, RPS19, HNRNPR, MYDGF, PLEKHB2, RPN2, RHNO1, FLVCR2, TMEM45B, NUFIP2, EPAS1, GK, ARHGAP24, RPL32, HCFC2, TMEM208, ERH, MRPL32, EIF3J, METTL26, APOO, DUSP4, ZBTB38, PIM1, PTGS1, B4GALT7, NUBP1, SRFBP1, SAMHD1, DPP7, RAB21, TMEM216, SPCS3, BLOC1S6, MRPL42, NAXE, SARS1, NUP107, ERG, ECSIT, GRINA, PFDN5, GNG5, AASDHPPT, DDX3Y, RFT1, TFB2M, POLR2D, FUZ, TBC1D15, SSB, E2F5, CTC1, CCT3, RTCA, NBN, PPRC1, TPRA1, XPO5, RPL27, HLA-DQB2, SNX5, SLC20A1, RAB3A, NAT9, NCR3, PDE4B, ARFGEF2, UBE2E1, LIPT1, LILRB2, MR1, MRPS12, MED20, EZH2, NDUFA3, CD22, SWAP70, MORF4L2, NELFCD, GNAQ, STX12, AP2S1, PEBP1, TIPARP, MBTPS1, RPAIN, SPOUT1, WDR89, PFDN4, RPS14, KIFC3, IL10RA, SNRPG, CYLD, EMC4, SBDS, GZF1, ADPRS, CTU2, G3BP1, DARS1, MYG1, SLC1A5, CREM, GMEB1, TMF1, CSRP1, FLAD1, RREB1, SNX14, ANAPC16, MAN2B1, LTV1, SLC26A11, ELOC, RSL24D1, GGT1, MAFF, NGRN, CCL4L2, SPHK1, TRIM26, FCGR1A, NUCB1, OLR1, PRDM8, RPL36, NFE2L2, SNRPD2, IFRD2, TENT2, RCL1, NOLC1, SEC61A1, CD200R1, PTAFR, ZNF593, RMND1, TMX1, SLK, SYN2, ERICH1, RPA2, RPS26, GSTO1, CXorf38, CD84, THUMPD3, CH25H, NDUFB9, GTPBP8, AIMP2, CSF2RB, CTSC, DNAJB9, PPARG, ESF1, PAG1, CFL1, ATP13A3, POLR3C, EBNA1BP2, F2R, CKLF, STIMATE-MUSTN1, RNF5, MRPL4, ZNHIT3, TMEM230, CCT4, MCCC2, DCTPP1, NDUFV2, DBI, IKZF4, PMVK, CD14, GPS1, C8orf33, FKBP4, TNF, ATXN7L1, CHRAC1, PEA15, DDX60L, CLEC7A, MGAT2, PPIE, VPS9D1, SEH1L, MIEF1, SRSF10, CCRL2, TWSG1, GRWD1, NOL7, ALDH1A2, LPXN, NOL6, EXOSC5, LSM2, STEAP4, TMEM192, TSFM, NUP93, CCDC22, TIMM10, P4HB, NANS, NOL8, RPL36AL, KCNAB2, MBNL1, RBM25, APRT, NUTF2, IMP3, TJAP1, RPS21, CD300E, NDUFV1, NDUFB2, DAB2, ACOT9, DNTTIP2, POGLUT1, NUDCD1, SUCO, PIM3, TTC38, HEXD, TOMM22, MAP2K1, IL18, HIGD1A, ATOX1, MDH2, C1RL, NSMCE1, DYNLL1, SDHAF3, ZNF468, DOLPP1, PLSCR1, COMMD8, RPL36A, SELENOT, HNRNPF, PHPT1, IGFLR1, TEX264, LPAR1, DBR1, ADRM1, BCL6, IGSF6, NAA35, DPM3, EMG1, MAZ, YARS1, SNX8, TFEC, CTNND1, LTN1, ELOVL1, SPINT2, SLC1A4, NCKAP1L, LGALS8, ATP5PD, COQ4, LPCAT3, RBIS, CCR1, LHFPL2, UBA3, LIN7C, ECHDC1, ZNRD2, PITRM1, SLC35B1, EIF2B4, TLDC2, TOMM70, RFK, TRAF3, NDUFS6, TIMM9, PPA2, EIF3A, HLA-DRB1, UBXN8, NPM1, COPZ1, OLFML2B, TRIM22, CD200, CCL4, PSMC2, LSM4, ZNF761, RBM3, ORMDL2, CLEC4A, PSMB6, SND1, TMEM71, GLA, ERLIN1, SMIM8, RIPK2, THOC7, PTGES3, NAALADL1, SLC2A1, GEMIN7, ZNF121, EEF2, PDCD11, CEBPZ, SUPT5H, FCGR2B, YWHAG, FFAR2, ARHGEF3, TUBA1B, MCRIP1, COA6, TNFSF13, ENPP6, ARLN, NACA, RPE, BCL9, ID3, NSUN2, RPL10A, IRAK1, ENOPH1, ADAMTSL4, HNRNPA3, CPEB4, COMMD4, IMPACT, TRPM6, RIMOC1, RPL7L1, APTX, IDI1, LCP2, PSMA5, ZNF22, STRADA, PTPN6, ADO, PLEKHA7, RANBP2, TMOD1, LYRM2, SP100, TRAPPC2L, TIMP4, ATG3, TAF3, ZNF77, ABTB2, HCFC1, RPL35A, CBR1, CISD3, TMEM70, SLC29A1, TRIM14, UPP1, CALU, AGO3, G3BP2, TUFM, SPN, SLC8A1, MSI2, LGALSL, P2RY2, ACSL5, TMEM138, NOL10, TMOD2, CD53, PUF60, NYNRIN, CSGALNACT1, ACSS2, NDUFV3, RPAP1, ATP5F1C, BYSL, TRA2B, RPS29, SCAMP3, SERPINB9, ITGAM, RSL1D1, YTHDF2, UBIAD1, MTDH, ELP2, ZNF589, SLC38A2, PAPSS1, AIRIM, BLTP2, UTP14A, RPS5, CCL3, PI3, LRPPRC, INHBA, RAD17, DIPK2A, TGDS, WDR77, ATP6V1G1, SGF29, KRI1, BPI, TDG, GNL2, TSPAN17, MAP2K6, SRR, PSMD7, HSP90AA1, RPF1, HLA-DRA, POLR3E, SLC25A39, NAA15, TMEM109, HLA-DPB1, POR, HEATR1, WDR43, PPIL1, ATP5MC2

Column: mmc4.xlsx-Figure_S3A-Unnamed_13
Genes (1348): MRPS18B, GNPDA1, PDCD1LG2, NDUFAB1, DCXR, TRPS1, EIF4E2, PARK7, NDUFS6, F2RL1, BTF3L4, WDR75, TMEM38B, RPS27L, CISH, EGR2, RRN3, PPRC1, CAPRIN2, TGDS, THOC6, EIF3J, PTAFR, LAIR1, CCT6A, SURF2, CYCS, UFSP2, PLSCR1, N4BP2, ANP32E, ECHDC1, TMEM138, CDKN1A, NUP107, UGP2, MTPAP, DEPP1, SPOUT1, SEC61G, HNRNPH1, PSMB5, CYP1B1, COMMD1, LPXN, CD83, LHFPL2, NAGA, PI3, ERG, PRKX, CLPB, TMED9, C8orf33, ARHGEF3, SCFD1, DSC2, UTP14A, CHCHD7, KREMEN1, CCT3, RPL27, LRPPRC, DCPH1, TBC1D9B, PES1, CA4, INTS10, KCNAB2, VIM, TGFBR1, CKLF, RAB31, IL18, ADPRH, RAD23A, NOP16, CEACAM1, HNRNPF, LIN7C, OGG1, TFAP2E, UBA3, TTC38, TGM2, NGRN, POLR3C, CD24, GRWD1, ARHGAP18, CEBPZOS, ATG3, NOL6, LPCAT3, DCPS, PRDM8, PAG1, XRCC6, C17orf75, PLD2, CHRAC1, DBI, SPINT2, CSRNP1, APEX2, RIPK2, UBR5, RPAP1, CSGALNACT1, ALG3, PARP1, LST1, PNPLA6, C3orf18, MTHFD2, ACER3, LILRB2, FLOT1, SLC11A2, PSMC2, AK2, UBE2N, CIAO2B, PDCD5, GSTP1, TTC21A, SGK3, NDUFA12, TRIM26, SLC26A11, RPS13, NCBP2, DDX3Y, CISD3, RASA2, G3BP2, CSTB, BLOC1S6, DNTTIP2, TCOF1, NOL7, CHCHD1, CCDC12, HCAR3, LRG1, CANX, SINHCAF, RFT1, MRPL42, SELENOT, PSMA1, FASTKD2, UBE2W, PNO1, CALU, MTERF3, DDAH2, EXOSC5, DOLPP1, NMD3, IFI16, DMAC2L, MICOS13, MGA, BRIX1, RPL23A, CNST, RGL1, CCDC124, IL1B, TUBB, PSME2, FCGR1A, CCL2, UBE2G2, LDAF1, GLUL, DNAJB9, DHX37, STIMATE-MUSTN1, TICAM1, SLC61A1, EIF3B, BAG5, HEXD, TRPM6, PUM3, TSFM, RPL18, TIPE1, RPS20, PDS5A, FKBP4, MRPL21, LSG1, RPL12, RPL35, TUBA1B, AMDHD2, APOO, ZNF140, C1QBP, MRC1, C4BPA, RPS28, ICAM1, TUFM, SNX17, MGME1, RTL8A, PPIE, MESD, GAS7, NME8, UTP11, LTV1, ORMDL2, TPT1, TAF3, IER3, SELPLG, FLVCR2, IVNS1ABP, PNRC2, HLA-DPB1, NUCLEOLIN, GNL2, PYGB, SOCS1, GGT1, SLK, PDE5A, SLC2A1, SLC27A3, CD53, SLC25A25, IDH3B, ENOPH1, AK6, ABTB2, PSMB7, TFEC, RPS21, NYNRIN, AIMP2, GSTO1, CFAP46, PTPN2, DPP7, PIM1, RABEPK, MAZ, MRPL24, ARF4, ELK1, RSL24D1, ZNF799, SLC50A1, CISD2, TMX1, PITRM1, NDUFS8, PIGW, NDUFA3, LPAR1, SLC38A1, PSMD8, PSMD7, ELOA, APOL4, CTC1, HLA-DRB1, SLC8A1, ZNF582, BANK1, MOB3C, GZF1, PDK4, NKIRAS1, EYA3, HLX, HNRNPAB, ARHGEF17, ABL2, EML4, HSPH1, C9orf40, PTPN7, ZBTB5, SKP1, HNRNPR, RAB5A, LCP2, EMG1, RPS26, CCT5, GMEB1, EHBP1, YWHAE, ZNF593, PDE4B, PLGRKT, TNF, P2RY2, DDX60L, FKBP2, MPHOSPH10, PLEKHA7, SUCO, MIEF1, AIF1, GALC, EIF3I, PFDN5, MORF4L2, KLHDC4, CCND3, SSB, CCR1, RFK, CTSC, ARL6IP5, GRINA, EIF1, ATP6AP2, P4HB, TWSG1, RPL13, RPL4, CDC123, RMND1, FAM204A, RIOK1, YIF1A, POLR2L, UTP25, H2BC21, TXLNA, CLEC7A, TSR1, RAB20, TIMCC, EMC1, TMEM208, ACOT9, FASTKD4, EEF2, IL36R, RUNX3, RAN, DPM3, IFRD2, RHNO1, LSM2, SMIM8, EHD4, SRP72, ENPP6, PSTPIP2, NDUFA2, UFC1, NGDN, TFB2M, ZEB2, XPNPEP1, PPIF, STN1, IL18R1, OTUD6B, RSL1D1, SLC25A39, YWHAH, UBE2D1, ISG20L2, TTC17, ANKRD22, SFMBT1, NXT1, RPL32, NDRG1, SLIRP, CEP85, GOLM1, CLEC4A, PTGES3, LAPTM4A, NUDCD1, GLRX3, ARAP2, NOB1, RPS24, GNL3, NET1, DDX21, UCHL3, BCKDK, SDAD1, ARHGDIA, EIF3G, KIFC3, RPL10A, ZNHIT3, SF1, EIF5A, HLA-DRB5, TOMM5, EIF3D, NDUFS7, NDUFB7, RSU1, RPLP2, HIF1A, ZNF672, CCT4, SNRPA1, ILF2, ECH1, ADCY4, EIF3L, POLE3, PAXX, ZNF207, ZNF146, ELOC, COX17, COMMD8, CD14, PHACTR2, NAA35, POLR2D, TMEM216, GTF3C6, P4HA1, SAMD9L, CD300LD, GNG5, VPS9D1, TMSB10, SCARF1, LYSMD2, OSGEP, C12orf57, TRAPPC2L, PIP5K1B, TRIM22, TEX264, TMEM71, PA2G4, SMCO4, HRH4, SDR39U1, AEN, CUL5, EIF1AX, PHYKPL, MED20, MGAT1, SNTB1, SPN, MCF2L2, RREB1, ERH, IDI1, GADD45GIP1, SNX22, SYS1, HSP90AA1, NDUFB2, INTS9, MLLT6, LPAR6, DENND4A, CNOT10, RBM3, PRDX1, IMPACT, SOCS3, NSUN2, NCBP1, ZNF480, MTCH2, AMPD3, CTSH, FFAR3, POLR3E, KLF10, COXFA4, HLA-DMA, TRPM7, TNFAIP8, STIP1, HCK, HLA-DMB, ADGRE5, APTX, TPP1, UFM1, TMEM109, TET2, TOMM22, ACSS2, NOL8, METTL22, RPL29, P2RY12, TIMP1, MRRF, TXN, RPS23, LTN1, CYB5R1, ARRDC4, CTNNBL1, SBDS, MILR1, NARS1, RHBDD2, GPR141, BTN2A2, UBE2E1, PTCD3, OLR1, CEP20, DARS1, ATP5F1C, GNAQ, GGCX, OLFML2B, ATP5F1B, CTU2, MTDH, HLA-DQB1, SYN2, ZNF512, MAN2B1, BCL2L1, RPS9, PTGS1, HSD17B10, TRA2B, RPL38, RNPS1, PROCR, CALM1, TRMT10C, TMEM52B, TRAF3, ZNF84, CCDC22, UBXN8, PUF60, ANXA3, EPRS1, SEPTIN6, OSTC, NUDT15, MGAT2, HSPA9, FARSA, SART1, MACF1, KIAA0040, FUBP1, MRPL32, TANK, CCT8, IL4R, SLC39A6, STRADA, F2R, ZNF706, PAK1IP1, ATP6V1C1, SSR3, PRDX4, PRMT2IP, LRPAP1, TMBIM4, MAST4, RPL14, EXOSC7, UBL3, ZNF77, ABCE1, TXNL1, ATP8B4, PSMD14, SERTAD2, CSF2RB, RASSF4, IL1R1, CNTRL, HLA-DPA1, PABIR1, C5orf58, BANF1, IGFLR1, NAAA, EIF6, CD36, RPS8, ARCN1, BCL11A, SF3B5, RAB3A, HEATR1, SNX3, RPS15, NHP2, PPHLN1, MYDGF, ATOX1, SAP18, IRAK2, SLC1A5, PSMG1, SUCNR1, RTCA, ACSBG1, CFL1, SIGLEC12, LSM7, GTPBP8, PDIA3, RRP8, LGALS8, GCA, INPP5B, CD300LF, P2RY11, DCAF13, SLC38A2, S100A10, ELOVL1, ADAM28, ATP1A1, AASDHPPT, CD33, VMA22, EPAS1, EXOSC4, NFE2L2, CD84, DYNLL1, RNF7, MRPL17, FUNDC2, FIBP, FAU, SP100, SSR4, ILKAP, MAP3K1, LTB, HEATR6, RBM25, BIRC3, GLCE, CYLD, N4BP1, RPS19, HMGCL, EIF3M, BPI, ANKRD12, LGALSL, GSN, METTL26, ZNF224, TSPAN17, SAMSN1, CD300E, EIF2B4, GATD1, SORT1, ZNRD2, SYNGR2, HLA-DQB2, RAB38, VSIG10, GLOD4, RPS14, HCFC2, CALHM6, STT3A, MPV17, BUD23, CD74, UBIAD1, BTBD19, MAFF, ZNF121, SRSF10, MMP9, NELFCD, ITPR2, ATG101, BTG2, ARMCX3, ACAA2, RPL7L1, DNAJC10, IDH3A, ADAM15, HNRNPA3, RAP1B, TLDC2, SLC3A2, TRPM2, SGF29, IMP3, QSOX1, GTF3A, MBNL1, ID3, CHD1L, FFAR2, DUSP5, SEC61A2, COX20, CLEC16A, TENT2, STEAP4, TM2D3, NIFK, ECSIT, MMACHC, NDUFV2, GPS1, RPL19, EIF2S1, UBQLN2, TUBA1A, CREM, PEBP1, BLTP2, PDLIM5, DCTN6, PLAU, MVD, DEK, ZCCHC10, TJAP1, HSPE1, MCCC2, ERICH1, EAF2, TAP2, ATP6V1F, RPS18, RPL5, COX14, RPS6KC1, MAP2K6, MCOLN1, CYBB, AIG1, FLAD1, BCL2A1, KHNYN, NBN, TIMM9, TMEM236, CRYBG1, MRPS7, MAPKAPK3, CD200R1, NOL10, TATDN1, SNRPC, DDX27, PTDSS1, TRMT6, PSMB6, SDHAF3, SELENOS, PCYOX1L, ARFGEF2, AP1AR, ARL8B, HCFC1R1, LIPT1, SRR, HNRNPU, GTPBP4, KLHL2, DDOST, EEF1B2, TPK1, DDX56, RPF2, FAS, SMPD4, HELB, PEA15, LYPLA2, TCP1, TIGD1, LYRM2, EFTUD2, CXorf38, FAM117A, ERLIN1, SEC61A1, NOL11, YIF1B, SRI, LONP1, RNH1, NTPCR, NAT10, ITFG2, SEMA6B, NTMT1, ST13, NPAT, RBX1, VTA1, ETV6, AHR, PPA2, EIF4G3, UPP1, WDR89, RPUSD4, EED, POU2F1, LENG1, LYSET, TMEM87A, PAPSS2, SNRPD2, CH25H, AOC1, EXOSC1, CASP9, THOC7, EDF1, ATP6V1G1, HEMK1, NAPB, WDR77, ATP5MC2, CIAPIN1, EIF3E, RPL24, NEK6, NAT9, DPH2, PRDX5, TGFA, FAM162A, OGFOD1, PSMA5, RFX5, COQ4, IPO8, GFPT1, NOLC1, DOK2, HSP90B1, SLC39A11, APRT, ZNF600, COA6, DCTPP1, KRI1, AGBL5, OST4, E2F5, RPL36A, CCT2, NUDT9, WSB2, SEC61B, AFF1, RCBTB2, CAMKK1, SLC25A13, DDX39A, TIMM23B, MR1, SNX5, RCL1, HSD17B4, SLC7A5, GOLT1B, C9orf78, CCL3, INHBA, ORMDL1, SNAPC2, FUCA1, CD22, RPL36AL, SEC31A, SNX32, SEH1L, DYNLT3, B4GALT7, MIF, ALDH1A2, TIMM22, IL1R2, EPB41L3, RPL10, MRPS12, ETS2, CCRL2, TMX2, RPF1, KCNK6, COA4, PHPT1, MRM3, TRIAP1, ZNF443, ZNF562, CFLAR, UBE2V2, TIMM23, VMO1, MRPL4, GGT5, LSM4, CMTM7, TXNL4A, RBIS, MYG1, THOC1, PTMA, CEBPZ, TIMP4, ACP3, PPARG, EIF2AK1, RPS27, RELA, HCCS, RPL36, MARCKSL1, COPS4, TOMM20, THUMPD3, TAF9, SNUPN, ZNF589, SLPI, GRK3, ADAMTS14, CNDP2, TBXAS1, STOM, AUP1, CNBP, NPM1, SLC20A1, MRPS10, GLA, ITGAM, TMEM192, RPS17, EIF4EBP1, NECAP1, POLR1B, USP36, EMC4, ZNF816, SNX14, LUC7L2, NOP56, KSR1, BCL2L11, CD63, HCAR2, ATP5F1E, CD52, NUDT5, XPO5, UTP18, EXOC6, MAT2A, RRP7A, SUOX, LIMS1, MRPL54, STIMATE, CHID1, BTF3, POLR2K, MYBL1, TXNDC15, CCL4L2, G3BP1, RPS5, ACP5, RWDD1, ARLN, GTF2A2, TCERG1, ABCF1, MRPL14, DBR1, PFDN2, HCFC1, CIITA, SLC1A4, CYTH4, HSD3B7, IKZF4, RNMT, NFX1, HCST, IGSF6, ITPA, EIF5B, PSMD4, YTHDF2, XBP1, SDF2L1, SDCCAG8, DCUN1D3, PAPSS1, PER2, ZNF597, DNAJA3, GSS, C1RL, HINT1, TMEM45B, TIMM13, LGALS1, POGLUT1, HSP90AB1, ATP2B1, M6PR, AIRIM, PPIL1, TIPARP, STX12, CD69, MRPS5, POLR2E, ATP13A3, FRMD4B, NR2C2AP, COPZ1, CTNND1, CHTF8, NUTF2, MPDU1, BYSL, RPS25, KARS1, SVIL, PDXDC1, ATP5MC1, CEP170, TBC1D15, VDAC1, MYBBP1A, LITAF, SERPINB9, PDCL3, HEBP1, ATP1B3, ECHS1, RPAIN, NOD2, RPE, CNR2, TMOD1, IRAK1, PLEKHB2, COMT, AHSA1, BCCIP, CCDC170, EIF1B, DEXI, BRCC3, BCL6, ENSA, KDELR2, RIMOC1, SNRPD1, NDUFA13, ZBTB38, RBPJ, RPL35A, NAALADL1, CXCL16, MAP3K20, TSC22D1, PFDN4, CMTM6, ATXN7L1, C19orf53, RFC5, ADAP2, RANBP2, ANAPC16, ATP5MF, CCL4, RPA2, IRF2BP2, SNRPD3, MDH2, BHLHE40, RAB21, ARFGAP3, IMP4, DOCK10, SNRPG, UQCRH, APEX1, ATP5PD, SRSF7, CCNL1, SWAP70, FCGR2B, RPS27A, ADO, RHEB, DRAP1, CST3, DDX24, SELENOH, ITPR1, TBCA, MCRIP1, SPCS3, STON2, ENO1, TASL, GK, MRPL50, ADPGK, CBR1, CBLN3, ZC3H15, NCKAP1L, NDUFV1, DUSP6, TMF1, GPBP1L1, DAB2, TPI1, SCAMP3, DHX15, AIMP1, CD274, TMOD2, CCDC73, TRIB3, HDHD5, EIF2A, ZNF761, ZNF460, TMEM14B, CCL3L1, NOP58, SND1, SNX20, SGK1, TVP23A, DDX39B, TFAM, METTL5, NSRP1, RIOK3, NSMCE1, COX5A, NDUFA6, DIPK2A, NRAS, PLPBP, MRPL27, ABT1, ARRB1, RAC2, RPS29, B4GALT5, BATF, CAB39, ARHGAP24, RHOH, ACSL5, PTPN6, SAMHD1, GPR65, IQCB1, AKR1A1, EIF3K, WDR43, SLC75A1, LIPM, DKC1, CD44, MRPS35, GEMIN7, LARS1, ADPRS, TIMM17A, PNPT1, ENY2, NASP, EIF5A2, CYP1A1, MBTPS1, UBE2I, SEMA4A, SNU13, NDUFB9, MRPL1, H1-2, TNFSF13, SERBP1, RNF5, SNX8, ZNF28, CCDC59, RCHY1, CSRP1, RAB14, SPHK1, PMVK, EBNA1BP2, SLC35B1, GCN1, ACP1, SRFBP1, NACA, PIEZO1, TDG, DUSP3, HDIP1, ADRM1, PRR5L, NCR3, IL10RA, TMCO1, PSMA7, DHX32, EIF3A, CAMK1D, PLK3, ACTG1, NOC2L, PDCD11, NUBP1, GTF2H1, NAXE, GRPEL1, ATPAF2, TMBIM1, DCAF11, ZNF22, RPN2, NDUFV3, P2RY14, NAA15, PIM3, TIMM50, WDR46, ILF3, EIF4G1, FCHSD2, TM2D2, SPTSSA, TIMM10, LYPLA1, NPIPB5, SLC26A2, SPRYD3, NUCB1, NUFIP2, TRIM37, YARS1, FXYD5, TRMT61A, NANS, B3GNT5, ZNF468, CTNS, TMEM147, EIF1AD, GPN1, RPL18A, LAGE3, P2RY6, ELP2, PMS2, C2orf80, RELT, YWHAG, LACTB, TRIM14, AP2S1, HIGD1A, COLGALT1, PPIB, EZH2, SLC29A1, LRR1, CHCHD2, DUSP4, ZBTB2, LARP4, GLIPR2, ESF1, SURF4, TPRA1, TRMT2A, IL1RN, HRH2, SUPT5H, TMEM70, MRPL20, SYNCRIP, CPEB4, STRADB, MRPS14, CD200, MAP2K1, POR, RPL8, NKD1, PUM1, COMMD4, TMEM230, MSI2, AHRR, NUP93, FUZ, BTK, LYRM7, MAD1L1, ABR, VPS35, HLA-DRA, BCL9, ADAMTSL4, RNFT1, TOMM70, PRDX3, RAD17, STAMBPL1
